Gene lists read by software from the paper's tables and supplementary files (Rummagene). Names were converted to human gene symbols, whatever the organism studied; row order is not kept.

Genes (48): ABCA1, ABCA9, ABCC3, ABCD2, ABHD12, ABHD15, ABI3, ABL1, ACP2, ACP5, ACVR1, ADA, ADAM10, ADAM15, ADAM17, ADAM33, ADAMTS1, ADAP2, ADCY7, ADRB2, AFTPH, AGO4, AHR, AIF1, AIM2, AKAP13, AKR1B10, ALOX5, ALOX5AP, AMDHD2, ANG, ANGPTL7, ANXA3, AP1B1, APAF1, APBB1IP, APOBEC1, APOC1, ARAP3, ARHGAP11A, ARHGAP17, ARHGAP19, ARHGAP25, ARHGAP27, ARHGAP30, ARHGAP39, ARHGAP4, ARHGAP5
Column: Table_1.XLSX-S1A-Table_S1A_Microglia_associated_genes_identified_in_22-26
Caption: Pinson et al., 2021. Subsequently, we compiled a list of 822 microglia associated genes (**Supplementary Table 1A**)  Click here for additional data file

Genes (56): ARHGDIB, ARHGEF6, ARL4C, ARPC1B, ARPC2, ARRB2, ARSB, ASAH1, ASAP1, ASPH, ATF3, ATF4, AXL, B2M, BAZ1A, BHLHE41, BID, BIN1, BIN2, BLNK, BLVRA, BLVRB, BMP2, BRD2, BTG1, BTG2, BTK, C1QA, C1QB, C1QC, C3AR1, C5AR1, CAMK1, CAPN3, CAPZA2, CASP1, CASP4, CASP8, CASS4, CBFA2T3, CCDC50, CCDC86, CCDC88B, CCDC9, CCL2, CCL24, CCL3, CCL4, CCL7, CCNL1, CCR1, CCR5, CCRL2, CD14, CD163, CD164
Column: Table_1.XLSX-S1A-Unnamed_1
Caption: Pinson et al., 2021. Subsequently, we compiled a list of 822 microglia associated genes (**Supplementary Table 1A**)  Click here for additional data file

Genes (59): CD200R1, CD2AP, CD300A, CD33, CD34, CD36, CD37, CD48, CD53, CD68, CD82, CD83, CD84, CD86, CDKN1A, CEBPA, CEBPB, CENPF, CERK, CFH, CFHR2, CFP, CH25H, CITED2, CLCN5, CLEC10A, CLEC5A, CLEC6A, CLIC1, CLIP1, CLTA, CLTC, CMTM6, CNTRL, COL27A1, COMMD8, COPS4, CORO1A, COTL1, CRADD, CREG1, CRYL1, CSF1R, CSF2RB, CSF3R, CSK, CSRNP1, CST3, CTSA, CTSB, CTSC, CTSD, CTSH, CTSL, CTSS, CTSZ, CTTNBP2NL, CX3CR1, CXCL1
Column: Table_1.XLSX-S1A-Unnamed_2
Caption: Pinson et al., 2021. Subsequently, we compiled a list of 822 microglia associated genes (**Supplementary Table 1A**)  Click here for additional data file

Genes (58): ADGRE1, CXCL10, CXCL16, CXCL2, CYBA, CYBB, CYFIP1, CYSLTR1, CYTH4, DAB2, DAGLB, DAZAP2, DCLRE1C, DDX3X, DDX5, DENND1B, DENND1C, DENND4A, DHDH, DHRS3, DNAJB1, DNAJB4, DNASE2, DNM2, DOCK10, DOCK2, DOCK8, DOK3, DRAM1, DSE, DSN1, DTX2, DTX4, DUSP1, DUSP6, EBI3, EDEM1, EDEM2, EFHD2, EGR1, EGR2, EHBP1L1, EHD1, EHD4, EIF5, ELF1, ELK3, ELMO1, EML3, ENG, ENTPD1, EPB41L2, EPSTI1, ERP29, ETHE1, EVI2A, INTS6L, MIDEAS
Column: Table_1.XLSX-S1A-Unnamed_3
Caption: Pinson et al., 2021. Subsequently, we compiled a list of 822 microglia associated genes (**Supplementary Table 1A**)  Click here for additional data file

Genes (48): CYRIB, EEIG2, EVI2B, F11R, F13A1, FAM111A, FAU, FBXW4, FCER1G, FCGR1A, FCGR2B, FERMT3, FEZ2, FGD2, FMNL1, FMNL3, FMO5, FNDC3A, FNIP2, FOLR2, FOS, FOSB, FRMD4A, FRRS1, FSCN1, FYB1, GAL3ST4, GALNT12, GAS6, GCNT1, GDF15, GDI2, GDPD3, GEM, GINS2, GIT2, GMFG, GNG10, GNGT2, GNPDA1, GNS, GOLM1, GPNMB, GPR155, OTULINL, RETREG1, TENT5A, TENT5C
Column: Table_1.XLSX-S1A-Unnamed_4
Caption: Pinson et al., 2021. Subsequently, we compiled a list of 822 microglia associated genes (**Supplementary Table 1A**)  Click here for additional data file

Genes (49): ARHGAP45, GPR160, GPR183, GPR34, GPR65, GPR84, GPX1, GPX3, GRAP, GRN, GTF2H2, GUSB, H2AC8, H3-3B, H3C11, HAVCR2, HCK, HCLS1, HERC2, HERPUD1, HEXA, HEXB, HFE, HHEX, HK2, HK3, HMOX1, HPGD, HPGDS, HPS3, HPS4, HSPA1A, HSPA1B, HSPA5, HSPB1, HVCN1, ICAM1, IER2, IER3, IER5, IFFO1, IFNAR2, IFNGR1, IFNGR2, IFRD1, IGSF6, IKZF1, IL10RA, IL16
Column: Table_1.XLSX-S1A-Unnamed_5
Caption: Pinson et al., 2021. Subsequently, we compiled a list of 822 microglia associated genes (**Supplementary Table 1A**)  Click here for additional data file

Genes (64): IL17RA, IL18BP, IL1A, IL1B, IL4R, IL6R, IL6ST, IL7R, INPP5D, IRAG2, IRAK4, IRF1, IRF2BPL, IRF5, IRF7, IRF8, ISYNA1, ITGAM, ITGB2, ITGB5, ITM2B, ITSN1, IVNS1ABP, JAK1, JMJD1C, JUN, JUNB, JUND, KCTD12, KDM2B, KHK, KLF2, KLF4, KLF6, KLHL6, KRCC1, LAIR1, LAPTM5, LAT2, LCP1, LCP2, LGALS3BP, LGALS9, LGMN, LHFPL2, LILRA5, LILRB4, LIMD2, LIMS1, LMO2, LPAR6, LPCAT2, LPCAT3, LPIN2, LPL, LPXN, LRBA, LRP6, LRRC3, LST1, LTC4S, LY6E, LY86, P3H2
Column: Table_1.XLSX-S1A-Unnamed_6
Caption: Pinson et al., 2021. Subsequently, we compiled a list of 822 microglia associated genes (**Supplementary Table 1A**)  Click here for additional data file

Genes (53): CGAS, ETFBKMT, LY96, LYL1, LYN, LYVE1, MAF, MAFB, MAFF, MAML1, MAN1C1, MAN2B1, MAP2K1, MAP3K14, MAP3K8, MAPK14, MAPKAPK2, MARCKS, MASP2, MBNL1, MCFD2, MCL1, MEF2A, MEF2C, MERTK, MFAP3, MFSD1, MGAT1, MGAT4A, MILR1, MKI67, MKNK1, MLEC, MLXIPL, MNDA, MOCOS, MORC3, MPEG1, MPP1, MRC1, MS4A7, MSN, MSR1, MTDH, MTR, MTUS1, MYD88, MYLIP, MYO1F, NAGPA, NCF1, NCF2, NCF4
Column: Table_1.XLSX-S1A-Unnamed_7
Caption: Pinson et al., 2021. Subsequently, we compiled a list of 822 microglia associated genes (**Supplementary Table 1A**)  Click here for additional data file

Genes (61): JADE2, NCKAP1L, NCKAP5L, NCOA3, NDST2, NEK6, NEURL3, NFAM1, NFATC2, NFE2L2, NFKB1, NFKBIA, NFKBID, NFKBIZ, NFXL1, NHLRC3, NINJ1, NLRP3, NMT1, NNT, NPL, NRP1, NRROS, NTPCR, NUAK2, NUMB, OAS2, OGFRL1, OLFML3, ORAI1, OSBPL11, OTUD1, P2RX4, P2RX7, P2RY12, P2RY13, P2RY6, PACSIN2, PAG1, PALD1, PAOX, PARVG, PCF11, PDE3B, PDGFB, PF4, PHYHD1, PICALM, PIK3CD, PIK3CG, PIK3R5, PIP4K2A, PKN1, PLA2G15, PLA2G4A, PLAGL2, PLAU, PLCG2, PLCL2, PLD4, PLEK
Column: Table_1.XLSX-S1A-Unnamed_8
Caption: Pinson et al., 2021. Subsequently, we compiled a list of 822 microglia associated genes (**Supplementary Table 1A**)  Click here for additional data file

Genes (63): HACD4, PLOD3, PLXDC2, PMEPA1, PMF1, PMP22, PNP, PNRC1, POLA1, POU2F2, PPCDC, PPFIA4, PPP1R15A, PPP1R18, PRCP, PRKAB1, PRKCD, PROS1, PRPSAP2, PSAP, PSMB8, PTAFR, PTBP1, PTBP3, PTGS1, PTP4A3, PTPN1, PTPN18, PTPN6, PTPRC, PTPRJ, PXN, PYCARD, PYROXD2, RAB11FIP5, RAB32, RAB3IL1, RAB43, RAB8B, RAC2, RAD51AP1, RAP1B, RAP1GDS1, RASGRP3, RBPJ, RCAN1, RCBTB2, REL, RENBP, RGL2, RGS1, RGS10, RGS19, RGS2, RGS3, RHOB, RHOG, RHOH, RILPL2, RIN2, RNASE4, RNASEL, RNF130
Column: Table_1.XLSX-S1A-Unnamed_9
Caption: Pinson et al., 2021. Subsequently, we compiled a list of 822 microglia associated genes (**Supplementary Table 1A**)  Click here for additional data file

Genes (58): RNF19B, RPL35A, RPLP1, RPS6KA1, RRBP1, RRP1B, RTN4RL1, SALL1, SALL3, SAMSN1, SASH3, SAT1, SBNO2, SCAMP2, SCEL, SCOC, SCPEP1, SELENOP, SELPLG, SEMA4D, SERINC3, SERPINB8, SERPINF1, SFT2D1, SFT2D2, SGK1, SGPL1, SGSH, SH2B2, SH2B3, SH3BP1, SH3GLB1, SHCBP1, SIPA1, SIRPA, SKAP2, SKI, SKIL, SLA, SLAMF9, SLC11A1, SLC15A3, SLC16A6, SLC25A5, SLC29A3, SLC2A5, SLC37A2, SLC38A6, SLC7A7, SLC7A8, SLC9A9, SLCO2B1, SLMAP, SMAD3, SMAD7, SMAP2, SNX18, SPI1
Column: Table_1.XLSX-S1A-Unnamed_10
Caption: Pinson et al., 2021. Subsequently, we compiled a list of 822 microglia associated genes (**Supplementary Table 1A**)  Click here for additional data file

Genes (60): PGAP6, PIP4P1, SNX2, SNX5, SOCS3, SP110, SPARC, SPI1, SPIDR, SPP1, SPTY2D1, SRGAP2, SRGN, SRSF5, SSH2, ST3GAL5, ST3GAL6, STAB1, STAG3, STARD3, STING1, STK10, STK3, SUSD1, SUSD3, SYK, SYNGR2, TAB2, TAGAP, TANC2, TAPBP, TBC1D16, TBXAS1, TCIRG1, TCN2, TFEC, TGFBI, TGFBR1, TGFBR2, TGIF1, TIFAB, TIMP2, TIPE2, TLN1, TLN2, TLR2, TLR3, TLR7, TMCO4, TMEM106A, TMEM119, TMEM63A, TMEM64, TMEM86A, TMSB4X, TNF, TNFAIP3, TNFAIP8, TNFRSF1A, TNFRSF1B
Column: Table_1.XLSX-S1A-Unnamed_11
Caption: Pinson et al., 2021. Subsequently, we compiled a list of 822 microglia associated genes (**Supplementary Table 1A**)  Click here for additional data file

Genes (47): TNFRSF21, TNFSF9, TOR1AIP1, TPM3, TPP1, TREM2, TRIB1, TRIM21, TRIM47, TSC22D3, TSLP, TSPAN14, TSPO, TUBA1C, TUBB6, TUBGCP5, TUFT1, TXNIP, TYMS, TYROBP, UAP1L1, UBASH3B, UBC, UBE2J1, UCP2, UNC93B1, USP2, VAMP3, VASP, VAV1, VCAN, WDFY4, WSB1, WWP1, XBP1, YWHAH, ZC3H12C, ZCCHC2, ZFAND5, ZFHX3, ZFP36, ZFP36L1, ZFP36L2, ZFP90, ZNF568, ZSWIM6, ZYX
Column: Table_1.XLSX-S1A-Unnamed_12
Caption: Pinson et al., 2021. Subsequently, we compiled a list of 822 microglia associated genes (**Supplementary Table 1A**)  Click here for additional data file

Genes (33): ABCC3, ABI3, ADGRG1, ARHGAP5, ATP8A2, BASP1, BIN1, CCR5, CD33, CKB, CMKLR1, CRYBB1, CSF1R, CST3, CTTNBP2NL, CX3CR1, CXXC5, EGR1, F11R, FGD2, FSCN1, GLUL, GOLM1, GPR34, GTF2H2, HEXB, HPGDS, IL10RA, IL10RB, IL21R, INPP4B, ITGA6, JUN
Column: Table_1.XLSX-S1B-Table_S1B_Microglia_homeostatic_and_neurodegenerative_genes_identified_in_27-30
Caption: Pinson et al., 2021. Subsequently, we compiled a list of 822 microglia associated genes (**Supplementary Table 1A**)  Click here for additional data file

Genes (33): KCTD12, LAIR1, LRRC3, LTC4S, MAFB, MEF2A, MERTK, NFKB1, NR3C1, NRIP1, NUAK1, OLFML3, OPHN1, P2RY12, P2RY13, PDE3B, PLA2G15, PLXDC2, PMEPA1, RAB3IL1, RAP1GDS1, RGMB, RHOB, SALL1, SCAMP5, SERINC3, SLC2A5, SLCO2B1, SMAD3, ST3GAL6, TGFB1, TGFBR1, TGFBR2
Column: Table_1.XLSX-S1B-Unnamed_1
Caption: Pinson et al., 2021. Subsequently, we compiled a list of 822 microglia associated genes (**Supplementary Table 1A**)  Click here for additional data file

Genes (32): ALCAM, APOE, ARG1, AXL, B2M, BHLHE40, CADM1, CCL2, CCRL2, CD52, CD63, CD68, CD9, CFP, CLEC7A, CSF1, CST7, CSTB, CTSA, CTSB, CTSD, CTSL, CTSZ, CXCL10, CXCL16, CXCR4, CYBB, FABP5, FTH1, GAS7, GNAS, MYOF
Column: Table_1.XLSX-S1B-Unnamed_3
Caption: Pinson et al., 2021. Subsequently, we compiled a list of 822 microglia associated genes (**Supplementary Table 1A**)  Click here for additional data file

Genes (25): GPNMB, GPX3, GRN, GUSB, HIF1A, IGF1, IL1B, ITGAX, LAG3, LGALS3, LILRB4, LPL, MIF, MSR1, NOS2, SERINC3, SERPINE2, SIGLEC1, SPP1, TFEC, TIMP2, TLR2, TREM2, TYROBP, VEGFA
Column: Table_1.XLSX-S1B-Unnamed_4
Caption: Pinson et al., 2021. Subsequently, we compiled a list of 822 microglia associated genes (**Supplementary Table 1A**)  Click here for additional data file

Genes (30): ADIPOR1, ANKRD49, ANXA5, ATP11A, CCNG1, CCT4, CD63, CDC42, CDC42SE1, CTSA, DEDD, ESD, FARSB, GFPT2, HAT1, IBTK, LAMP2, LGALS8, LRRC59, LSG1, LYN, MTMR9, NFE2L2, NLN, OTUD7B, PLIN2, PRRC1, PSMD2, PUS7L, RELA
Column: Table_1.XLSX-S2-Table_S2_Astrocyte_associated_genes_identified_in_31
Caption: Pinson et al., 2021. Subsequently, we compiled a list of 822 microglia associated genes (**Supplementary Table 1A**)  Click here for additional data file

Genes (30): ARL4C, ARRDC4, AXL, BCL10, CALU, CARS1, CCT2, CDK4, CFL1, CHMP7, CPD, CYBRD1, DDOST, DNAJC14, DNTTIP2, DPH2, EEF1E1, EIF2B2, EIF2B3, ENOX2, FYN, REXO2, RNF4, SGPL1, SLC41A2, TFG, TMEM65, USP14, XRCC6, YWHAZ
Column: Table_1.XLSX-S2-Unnamed_1
Caption: Pinson et al., 2021. Subsequently, we compiled a list of 822 microglia associated genes (**Supplementary Table 1A**)  Click here for additional data file

Genes (29): GABARAP, GABPA, GALNT2, GBA1, GSS, HINT1, IARS1, IL33, IMP4, INTS7, IPO5, KARS1, LAP3, LRRC41, LRRC58, LSM4, MCFD2, MFSD1, MYCBP, NEDD1, NIPSNAP3A, NOL11, OTUD6B, PEX12, PIH1D1, POLD4, PPP4C, PPP6C, PSMD11
Column: Table_1.XLSX-S2-Unnamed_2
Caption: Pinson et al., 2021. Subsequently, we compiled a list of 822 microglia associated genes (**Supplementary Table 1A**)  Click here for additional data file

Genes (30): CBX7, CRIM1, HIVEP1, IGSF1, NCOR1, NTRK3, PACC1, PSMD9, PSPC1, PTPRN2, RALB, RER1, RNF141, RORA, SCAMP4, SGCB, SLC44A3, SNAP23, SNX10, SNX33, SSR3, STAG2, TMEM176B, TOR1AIP2, TRIM21, UBE2F, UBR1, WDSUB1, XPA, YKT6
Column: Table_1.XLSX-S2-Unnamed_3
Caption: Pinson et al., 2021. Subsequently, we compiled a list of 822 microglia associated genes (**Supplementary Table 1A**)  Click here for additional data file

Genes (30): ABR, ACVR2B, ANGEL2, ASF1A, BAZ2A, CCN1, CLASP2, CPSF6, FUT8, GNAL, GPRASP1, KALRN, LRP1B, LRRK2, MECP2, MYCBP2, NIT1, NR2C2, OTUD5, PCM1, PDGFRB, PPM1B, PRDM2, PRELP, PYGO1, SAP30L, SRPK2, SYNE1, THOC2, TSC22D1
Column: Table_1.XLSX-S2-Unnamed_4
Caption: Pinson et al., 2021. Subsequently, we compiled a list of 822 microglia associated genes (**Supplementary Table 1A**)  Click here for additional data file

Genes (29): BMAL1, BRCC3, CDK5, CNBP, DMD, EP300, IRF2, KLHL3, MAPK9, MSRB2, NCDN, NIPBL, NR2F2, NUMB, PIP5K1B, PNPLA8, PSD2, PTPRG, RBM26, RCAN2, RNF44, RPA3, SLC25A23, SLC40A1, SMARCA2, SSBP3, VCL, VEGFB, WASF3
Column: Table_1.XLSX-S2-Unnamed_5
Caption: Pinson et al., 2021. Subsequently, we compiled a list of 822 microglia associated genes (**Supplementary Table 1A**)  Click here for additional data file

Genes (6): TBL1X, THSD7A, TMEM107, TTC39B, YIPF4, ZBTB24
Column: Table_1.XLSX-S2-Unnamed_6
Caption: Pinson et al., 2021. Subsequently, we compiled a list of 822 microglia associated genes (**Supplementary Table 1A**)  Click here for additional data file

Genes (30): A2M, ACTB, AHNAK, C3, CD44, CEBPB, CEBPD, CH25H, CSF1, CTSS, CYB5R3, DST, FLOT1, GFAP, GPNMB, GPX1, HSPB1, IFIT3, IQGAP1, MCL1, OSMR, PARP14, PARP3, RHOC, RHOJ, SERPING1, STAT1, STAT3, TIMP1, VIM
Column: Table_1.XLSX-S2-Unnamed_7
Caption: Pinson et al., 2021. Subsequently, we compiled a list of 822 microglia associated genes (**Supplementary Table 1A**)  Click here for additional data file

Genes (30): ARHGDIB, ATF3, CDKN1A, CPNE8, CTSH, FAS, FCER1G, GAP43, GOLM1, HAVCR2, IFI44, IFIH1, IRF9, JUNB, LAPTM5, LGALS1, LGALS3, LGALS3BP, MOBP, NFASC, NFIL3, PARP9, PLCE1, PLEK, PSME1, RIGI, RPS4X, SH3BP2, STK3, UCP2
Column: Table_1.XLSX-S2-Unnamed_8
Caption: Pinson et al., 2021. Subsequently, we compiled a list of 822 microglia associated genes (**Supplementary Table 1A**)  Click here for additional data file

Genes (23): ACSS2, AHCYL1, APLN, ARHGEF9, BBOX1, CDH10, ELOVL2, FUT9, FZD2, GLRB, HMGCS1, IDI1, INSIG1, NSDHL, PPARGC1A, PTPRD, RAB30, SQLE, STAT2, TIMP3, TLCD1, TTPA, ZNFX1
Column: Table_1.XLSX-S2-Unnamed_9
Caption: Pinson et al., 2021. Subsequently, we compiled a list of 822 microglia associated genes (**Supplementary Table 1A**)  Click here for additional data file

Genes (25): AGL, APP, ARSK, CAPN3, CCN1, CD164, COBL, DIPK1C, ESYT1, GATAD2B, GPR37L1, HEATR3, IGDCC4, KLC1, KLHL32, LAMA4, NAA30, NR4A3, PEX5L, PRRX1, RUSC1, S1PR1, THBS4, TRIB2, TSC22D1
Column: Table_1.XLSX-S2-Unnamed_10
Caption: Pinson et al., 2021. Subsequently, we compiled a list of 822 microglia associated genes (**Supplementary Table 1A**)  Click here for additional data file

Genes (15): ACOT6, DCK, DR1, INHBB, NFYC, PATZ1, SENP8, SOD2, SOX2, STT3B, TMEM185B, TMEM229A, TMEM41B, TOM1L1, WDR17
Column: Table_1.XLSX-S2-Unnamed_11
Caption: Pinson et al., 2021. Subsequently, we compiled a list of 822 microglia associated genes (**Supplementary Table 1A**)  Click here for additional data file

Genes (22): ABCG1, ABHD17B, ABI2, ABR, ABTB2, ACAP3, ADAM9, ADCYAP1R1, ADORA1, AFAP1L2, AGPAT5, ALCAM, AMPD3, AMZ1, ANKRD11, ANKS1B, APLP2, ARHGAP31, ARL2BP, ARNT2, ARSB, ASCL1
Column: Table_1.XLSX-S3-Table_S3_Oligodendrocyte_lineage_cell_associated_genes_identified_in_22_23_32
Caption: Pinson et al., 2021. Subsequently, we compiled a list of 822 microglia associated genes (**Supplementary Table 1A**)  Click here for additional data file

Genes (33): ADGRB1, ASIC1, ASRGL1, ASTN1, ATCAY, B3GAT1, BCAN, BCAS1, BMP7, C1QL1, C1QL2, CACNB4, CADM2, CADM4, CALCRL, CALY, CASK, CASKIN1, CASKIN2, CAV1, CAV2, CCDC88A, CCND1, CD9, CDH11, CDK14, CDO1, CERS4, CHADL, CHL1, CHPT1, CHRNA4, ODAD1
Column: Table_1.XLSX-S3-Unnamed_1
Caption: Pinson et al., 2021. Subsequently, we compiled a list of 822 microglia associated genes (**Supplementary Table 1A**)  Click here for additional data file

Genes (34): CHST11, CMTM4, CNTN1, COBL, COL9A3, CPQ, CSMD3, CSPG4, CSPG5, CSTF2, CTHRC1, CTNND2, CXADR, DCAF12L1, DDAH1, DISP2, DLGAP1, DNER, DNM3, DOCK9, DPP6, DSCAM, DSCAML1, DYNLT3, EDNRB, EHD3, EMID1, ENHO, EPAS1, EPDR1, EPN2, EPS8, ETV4, ETV5
Column: Table_1.XLSX-S3-Unnamed_2
Caption: Pinson et al., 2021. Subsequently, we compiled a list of 822 microglia associated genes (**Supplementary Table 1A**)  Click here for additional data file

Genes (36): BRINP3, FABP7, FAM181B, FAM3C, FAT1, FBXO7, FCHSD2, FIP1L1, FRY, G0S2, GABRB2, GABRB3, GAD1, GALNT13, GALNT16, GALNT2, GAP43, GGH, GJC3, GLTP, GM2A, GNB4, GNG3, GNPTG, GPC5, GPCPD1, GPLD1, GPNMB, GPR17, GPR37L1, GPRASP1, GPSM2, HYCC2, INKA2, NALF1, TAFA5
Column: Table_1.XLSX-S3-Unnamed_3
Caption: Pinson et al., 2021. Subsequently, we compiled a list of 822 microglia associated genes (**Supplementary Table 1A**)  Click here for additional data file

Genes (37): GPT2, GRIA3, GRIA4, GRIN3A, GRM5, HES5, HIP1, HIP1R, HSD17B12, IFI27L1, IFIT2, IGFBP7, IGSF21, ITGAV, ITPR2, JAM2, JAM3, KANK1, KBTBD11, KCND2, KCND3, KCNIP3, KCNK2, KCNK3, KLHL13, KLHL5, LAPTM4B, LBH, LGALSL, LHFPL3, LIMD1, LIMS2, LINGO3, LMCD1, LNX1, LRP1, LRRC4B
Column: Table_1.XLSX-S3-Unnamed_4
Caption: Pinson et al., 2021. Subsequently, we compiled a list of 822 microglia associated genes (**Supplementary Table 1A**)  Click here for additional data file

Genes (36): LRRC4C, LRRC8D, LRRFIP1, LRRN1, LRRTM1, LRRTM3, LRRTM4, LUZP2, MAGEE1, MAGEH1, MANEAL, MAP3K1, MATN4, MDGA2, MEGF11, MFSD2A, MIDN, MIF4GD, MMP15, MMP16, MMP2, MPPED2, MPZL1, MRPS7, MTSS2, MYO10, MYO5A, MYT1, NACC2, NAP1L5, NAV1, NBEA, NCALD, NCEH1, NDRG4, NELL2
Column: Table_1.XLSX-S3-Unnamed_5
Caption: Pinson et al., 2021. Subsequently, we compiled a list of 822 microglia associated genes (**Supplementary Table 1A**)  Click here for additional data file

Genes (37): NEU4, NFATC2, NKX2-2, NLGN1, NLGN2, NMNAT2, NOVA1, NRCAM, NRXN1, NRXN2, NTRK3, OLIG1, OLIG2, OMG, ORAI1, OSTF1, P2RX7, PAK4, PAPSS1, PCDH10, PCDH11X, PCDH15, PCDH17, PCDH20, PCDH7, PCDH9, PCDHB9, PCMTD2, PCSK1N, PDE2A, PDGFRA, PGP, PHACTR3, PHLDA1, PHLDB1, PIANP, PID1
Column: Table_1.XLSX-S3-Unnamed_6
Caption: Pinson et al., 2021. Subsequently, we compiled a list of 822 microglia associated genes (**Supplementary Table 1A**)  Click here for additional data file

Paper: PMC10062483 (part 1 of 2)
